Paper: PMC13703621
Source: Rummagene, which extracts columns of genes from supplementary tables. Genes are given as human symbols even where the study used another organism, and not in the table's order.

Column: v1.xml-Table_1-Gene_Symbol
Genes (11): COL1A1 COL3A1 DES GAPDH MYH4 MYH7 MYL1 NEB THBS2 TMOD4 TNNT3
